Paper: PMC12174178
Source: Rummagene, which extracts columns of genes from supplementary tables. Genes are given as human symbols even where the study used another organism, and not in the table's order.

Column: 421_2024_Article_5699.nxml-Table_2-Symbol
Genes (7): CUBN, CYP24A1, CYP3A4, DHCR7, GC, RXRA, VDR
